Source: Rummagene, which extracts columns of genes from supplementary tables. Genes are given as human symbols even where the study used another organism, and not in the table's order.

Genes (14): BBS9, C12orf57, C2, C3, C4A, C5, C6, C7, C9, NUCLEOLIN, PLAC8, POLR3H, SUPT20H, TBL1XR1
Column: Supplementaryfile1.docx-1-; Supplementaryfile1.docx-1-1; Supplementaryfile1.docx-1-2; Supplementaryfile1.docx-1-3

Genes (7): TBCB, TOP1, TOP3B, TPPP3, TUBA4B, TUBB2B, TUBB6
Column: Supplementaryfile1.docx-3-Gene_ID

Paper: PMC12477381
